Paper: PMC9682545
Source: Rummagene, which extracts columns of genes from supplementary tables. Genes are given as human symbols even where the study used another organism, and not in the table's order.

Column: v1.xml-Table_1-Nearest_genes
Genes (11): BTNL2, CDH8, FBXW4, FURIN, KCNN1, MRS2, NCAM1, NNT, OPRM1, RNF114, TSNARE1
